Paper: PMC8347496
Source: Rummagene, which extracts columns of genes from supplementary tables. Genes are given as human symbols even where the study used another organism, and not in the table's order.

Column: ijms-22-07899.nxml--Regulators
Caption: NFAT and CERK are master regulators that were identified in female SPTB placentas (**Table 8**)  Top master regulators altered in female SPTB placentasFe2+NFAT (family)CAMKK2BLVRAMAPK13TRERF1CERK
Genes (9): AKT1, HNRNPK, IL15, INS, ONECUT1, PTEN, STAT5B, VEGFA, ZBTB16

Column: ijms-22-07899.nxml--Master_Regulators
Caption: NFAT and CERK are master regulators that were identified in female SPTB placentas (**Table 8**)  Top master regulators altered in female SPTB placentasFe2+NFAT (family)CAMKK2BLVRAMAPK13TRERF1CERK
Genes (5): BLVRA, CAMKK2, CERK, MAPK13, TRERF1
